Source: Rummagene, which extracts columns of genes from supplementary tables. Genes are given as human symbols even where the study used another organism, and not in the table's order.

Genes (70): ADA ARTN AXIN1 CCL11 CCL13 CCL19 CCL2 CCL20 CCL23 CCL25 CCL28 CCL4 CCL7 CCL8 CD244 CD274 CD40 CD5 CD6 CDCP1 CSF1 CST5 CX3CL1 CXCL1 CXCL10 CXCL11 CXCL5 CXCL6 CXCL9 DNER FGF19 HGF IFNG IL10 IL10RB IL12B IL13 IL17A IL17C IL18 IL2 IL20RA IL22RA1 IL2RB IL4 IL5 IL6 IL7 KITLG LIF LIFR LTA MMP10 NGF NRTN NTF3 OSM S100A12 SIRT2 SLAMF1 SULT1A1 TGFA TNF TNFRSF11B TNFRSF9 TNFSF10 TNFSF11 TNFSF12 TNFSF14 TSLP
Column: medi-105-e47243-s001.xlsx-S1_Table-Unnamed_2

Paper: PMC12851747
